Paper: PMC12781681
Source: Rummagene, which extracts columns of genes from supplementary tables. Genes are given as human symbols even where the study used another organism, and not in the table's order.

Column: 12877_2025_Article_6775.nxml-Table_2-S_N
Genes (10): C12orf57, C2, C3, C4A, C5, C6, C7, C9, PLAC8, SUPT20H

Column: 12877_2025_6775_MOESM1_ESM.pdf-4-Unnamed_0
Genes (5): CD80, ENPP3, NDUFA2, NDUFA6, NDUFB4
